Paper: PMC7530982
Gene lists read by software from the paper's tables and supplementary files (Rummagene). Names were converted to human gene symbols, whatever the organism studied; row order is not kept.

Column: 41598_2020_Article_72870.nxml--Gene
Caption: in the microarray study, using the same RNAs as in the microarray experiment (Table **3**)  Validation of microarray results by MassARRAY QGE analysis (Sequenom), showing the fold change obtained from microarray analysis with TAC software and with Sequenom analysis. The fold change from Sequenom is obtained by dividing the molar concentration of each gene between Fracture and Control groups of women (six women each). p value for Sequenom analysis was obtained using a paired Student’s t testSULF2DSG3COL10A1RSPO3MEF2CADAM12GALNT5THSD4ITGA4FOSL1IL13RA2LEP
Genes (12): ADAM12, COL10A1, DSG3, FOSL1, GALNT5, IL13RA2, ITGA4, LEP, MEF2C, RSPO3, SULF2, THSD4

Column: 41598_2020_72870_MOESM3_ESM.xls-Hoja2-Supplemental_Table_S2_Genes_whose_expression_was_significantly_different_between_osteoblasts_of_Fracture_and_Control_women_six_women_each
Caption: four genes with bone phenotypes (Table 1). Three of the four genes analyzed (DOT1L, HEY**2**)  Supplementary Information 3
Genes (1195): AARS1, ABAT, ABCB9, ABCG5, ABI3BP, ABLIM3, ACACB, ACADVL, ACAT2, ACKR3, ACKR4, ACOT2, ACP3, ACTR10, ACVRL1, ADAM10, ADAM12, ADAM28, ADAM29, ADAM30, ADAM32, ADAM33, ADAMTS4, ADAMTS5, ADAMTSL1, ADAMTSL4, ADAR, ADCYAP1R1, ADGRD2, AGMO, AHNAK2, AK5, AKAIN1, ALDOA, ALG10, ALPK1, AMOTL1, ANAPC16, ANGEL1, ANGPT1, ANGPTL8, ANKFN1, ANKRA2, ANKRD29, ANO5, ANOS1, ANPEP, ANXA3, AOC2, AP1S3, APBA1, APOC1, APOM, ARAP3, ARG2, ARHGAP11B, ARHGAP18, ARHGAP28, ARHGAP30, ARHGAP40, ARHGAP42, ARID3C, ARL13B, ARL14EPL, ARL4C, ARMCX2, ARNT2, ARPC1A, ASAP1, ASAP2, ASCC1, ASCL4, ASF1B, ASNS, ASPM, ASPN, ASTE1, ASTN1, ATAD1, ATP11C, ATP2B4, ATP8B1, AVPI1, AXDND1, AXL, B3GAT1, B3GNT3, B4GALT1, B9D1, BACH2, BAG1, BAIAP2, BANF2, BARX1, BARX2, BASP1, BAZ1A, BBC3, BCAR3, BCKDHA, BCKDHB, BCL10, BCL2, BCL2L1, BEX4, BHLHA9, BHMT2, BIRC5, BLTP3A, BMP8B, BMPR1B, BNC1, BPNT1, BST1, BTBD16, BTG3, BTN3A2, BUB1, C1GALT1C1L, C1QTNF1, C21orf91, C2orf78, C2orf81, C5AR2, C6orf141, C9orf152, CA14, CA5B, CAB39L, CACNG2, CADM3, CALB2, CALCRL, CALM3, CALML6, CAMK1D, CAMK1G, CAMK2A, CAMK2N1, CAMTA2, CAPG, CARD11, CARM1, CASP6, CATSPERD, CBLB, CBLL2, CCDC102B, CCDC121, CCDC134, CCDC141, CCDC144A, CCDC150, CCDC174, CCDC190, CCDC28A, CCDC30, CCDC32, CCDC80, CCDC85B, CCL13, CCNB1, CCNB2, CCNF, CCR1, CD209, CD274, CD44, CD96, CDADC1, CDC20, CDC42EP2, CDCA2, CDCA8, CDCP1, CDH4, CDHR3, CDKN2C, CDNF, CEBPG, CELA1, CELA3B, CELF2, CEMIP, CENPP, CEP20, CEPT1, CFAP300, CFAP69, CFAP70, CFHR2, CGB2, CGNL1, CGRRF1, CH25H, CHCHD5, CHFR, CHI3L1, CHN1, CHRM1, CHRNA2, CHSY1, CIMAP2, CIRBP, CITED4, CKM, CLCN6, CLCNKA, CLDN12, CLDN17, CLEC11A, CLEC20A, CLEC2L, CLMN, CLRN3, CLYBL, CNBD2, CNOT10, CNTN3, CNTNAP1, COG2, COIL, COL10A1, COL4A3, COL5A2, COL5A3, COMMD2, COPS3, COQ8B, COX10, COX6C, CPA4, CPEB1, CPLANE2, CPLX4, CPNE7, CPO, CPPED1, CPSF4, CPXM2, CRAT, CRB1, CRBN, CRMP1, CST2, CT45A1, CTCF, CTNNB1, CTTNBP2, CUL4A, CUL9, CXCL16, CXCL8, CYFIP2, CYP2D7, CYP39A1, CYP4X1, DAPK1, DBT, DCBLD2, DCUN1D1, DDIT3, DDX39A, DET1, DGKD, DHCR24, DHRS12, DIAPH1, DIS3L, DKK1, DLGAP5, DMGDH, DNAI3, DNAJB8, DNAJC12, DNAJC30, DNAL1, DNER, DNMBP, DNPH1, DOCK3, DOK5, DOK6, DOT1L, DPF3, DRAM2, DRC10, DSG2, DSG3, DTX3, DUSP10, DUSP19, DYNLRB2, DYRK4, E2F8, EBF2, ECE1, ECEL1, ECM1, ECM2, EDDM3B, EFEMP1, EFHC2, EFS, EGR1, EGR3, EIF2B1, EIF2S1, EIF3J, ELK3, ELMOD2, EMB, EME2, EML4, ENG, ENPP5, ENY2, EPB41L3, EPB41L5, EPDR1, EPHA5, EPHA8, EPM2A, ERFE, ERI2, ERICH2, ERMARD, ESM1, ESPL1, ETV3, EVA1A, EXO1, EXOSC6, EXT1, EYA2, F2RL2, FADS1, FAM110C, FAM131C, FAM13C, FAM170B, FAM171A2, FAM209A, FAM20C, FAM220A, FAM227A, FAM25A, FAM90A26, FBXL22, FBXL5, FBXO36, FBXW9, FCF1, FCRLA, FGF18, FGF22, FHAD1, FILIP1, FKBP11, FKBP7, FLG, FLNB, FLNC, FNDC10, FOLR1, FOLR3, FOSL1, FOSL2, FOXB2, FOXC1, FRAS1, FRMD4A, FRMD5, FUOM, FURIN, FXYD5, FZD4, FZD9, GABRG2, GALNT1, GALNT12, GALNT5, GAP43, GAREM2, GARNL3, GATA3, GATA6, GCA, GDF5, GFPT2, GGN, GIN1, GK3, GLIPR1, GLUD2, GMNC, GNA13, GNG4, GNPTAB, GOLGA6L2, GOLT1A, GOSR1, GPA33, GPI, GPM6B, GPR153, GPR179, GPR45, GPR68, GPR78, GPR84, GPRC5A, GPX2, GRAMD1B, GRAMD1C, GREM1, GRIK3, GSTO1, GTF2B, GTSE1, GUCA2B, GUCY1A1, GXYLT1, GXYLT2, GZMA, H1-5, H2AC12, H2BC14, H2BC3, H2BC9, H3C1, H3C12, H4C6, HAPLN1, HEG1, HELB, HERC6, HERPUD1, HES6, HESX1, HEY2, HGD, HHIP, HIC1, HIPK2, HJURP, HJV, HK1, HK2, HLA-DPB1, HMCN1, HMGA1, HMGA2, HMGCR, HNF1A, HNRNPA0, HOMER2, HOPX, HOXA13, HOXB5, HOXD4, HPDL, HPS4, HSD3B1, HSD3B7, HSDL1, HSPA4L, HSPA9, HSPB6, HSPG2, IARS1, ICAM1, IDH1, IDO1, IER2, IER5, IFI44L, IFI6, IFNA5, IFNGR1, IFNK, IGFBP6, IGFN1, IGSF10, IKBKE, IL13RA2, IL18R1, IL32, IL36B, IL7R, IMPA2, INSM1, INSYN2B, IRAG1, IRAK1, IRF2BP1, IRS1, ISM2, ITGA4, ITGA5, ITGA8, ITGB8, ITPR3, IVNS1ABP, IZUMO1, JAG1, JAK2, JAKMIP2, JAZF1, JHY, JPH3, KANK3, KAZN, KCNE1, KCNG1, KCNH1, KCNK17, KCNK2, KCNK6, KCTD16, KCTD18, KDELR3, KDM5D, KIAA0232, KIAA1217, KIF13B, KIF14, KIF23, KIF24, KIF2B, KIR2DS4, KIT, KLF5, KLHL2, KLHL27, KLK13, KMT5B, KNDC1, KNOP1, KRABD1, KRT19, KRT7, KRT74, KRTAP10-10, KRTAP2-3, KRTAP22-1, KRTAP27-1, KRTAP4-6, KRTAP4-7, KRTAP5-6, KRTAP9-6, KSR2, LAD1, LAMA3, LAMC1, LAMP5, LARS2, LBH, LDAH, LEF1, LEP, LETM2, LGI3, LGI4, LGR6, LHFPL2, LILRA3, LIN7A, LINGO2, LMAN1, LMAN1L, LMNB1, LMNB2, LOC391322, LPCAT2, LRIF1, LRRC32, LRRC37A3, LRRC63, LRRN4, LRRN4CL, LSMEM2, LTBP3, LUM, LVRN, LYPD2, LYPD8, LYRM2, LYRM7, MACIR, MAGEB10, MAGEB18, MAGEB2, MAN2A1, MANF, MAP1LC3B2, MAP2K4, MAP2K6, MAP3K14, MAPK4, MARCKS, MBOAT7, MC1R, MCC, MCCC1, MCF2L2, MDM2, MED1, MED15, MEDAG, MEF2C, MEGF10, MEGF6, MEIS2, MERTK, MESD, MEST, MET, METTL1, METTL21A, MFAP4, MFAP5, MGAT4B, MGST1, MID1, MKI67, MKRN1, MKS1, MKX, MLEC, MLH1, MMP16, MMP2, MMP24OS, MN1, MOSMO, MOXD1, MPG, MPND, MRGPRF, MRGPRX3, MRPS10, MRPS18C, MSANTD2, MSANTD4, MSGN1, MSI1, MSMO1, MT1X, MT2A, MTARC1, MTBP, MTCL1, MTFP1, MTHFSD, MTIF2, MTMR8, MTNAP1, MTO1, MTPAP, MTX3, MUC1, MUC17, MUC5B, MVP, MXD1, MYL4, MYLK4, MYNN, MYPN, MZB1, N4BP3, NACA2, NANS, NBEAL2, NDC80, NDNF, NDUFS4, NECTIN2, NFKBIZ, NGRN, NIPAL4, NIPSNAP3A, NIPSNAP3B, NKAIN4, NKX1-2, NLGN2, NLGN4Y, NLRP1, NLRP9, NOG, NOL11, NOTCH1, NPDC1, NPR3, NPY4R, NR1D2, NR3C1, NRBP2, NRG1, NRP1, NRXN2, NSUN6, NT5C, NT5DC2, NT5E, NT5M, NUBPL, NUCKS1, NUDT18, NVL, OAS2, OBSCN, OGFOD2, OLFM2, OR10AD1, OR10H1, OR10S1, OR2A25, OR2AE1, OR2G3, OR2G6, OR2L2, OR2L8, OR2Z1, OR4C16, OR4D5, OR4D6, OR51M1, OR52I2, OR5M9, OR6K2, OR6M1, OR6N1, OR7G1, OR8A1, OR9Q2, OSER1, OTOS, P2RX1, P2RX2, P2RX7, P2RY13, P2RY2, P2RY6, PAG1, PAK3, PAPSS2, PAQR3, PAQR4, PARD6B, PARP9, PARVB, PCDHB13, PCDHB14, PCDHB15, PCDHB6, PCDHB8, PCDHB9, PCGF6, PCID2, PCOLCE2, PDCL2, PDE10A, PDE4D, PDGFD, PDGFRB, PDLIM3, PDPN, PEAR1, PF4, PGBD1, PGF, PGM1, PGS1, PHF10, PHKG1, PHLPP1, PHOX2B, PI16, PIEZO1, PIGC, PIGK, PIGR, PIMREG, PIN4, PIP, PKM, PKMYT1, PLAGL1, PLAUR, PLCH1, PLEKHA6, PLEKHF2, PLEKHG4, PLEKHH2, PLEKHM3, PLIN3, PLK2, PLK4, PM20D2, PMAIP1, PMP22, PODN, PODXL, POGLUT1, POLB, POLQ, POM121L12, POTEC, POTEE, POU2F3, POU6F1, PP2D1, PPDPFL, PPIC, PPIP5K1, PPP1R14C, PPP1R15B, PPP1R17, PPP1R18, PPP1R3G, PPP1R8, PPP2R2B, PPT1, PREX2, PRF1, PRG3, PRKCE, PRKN, PRKX, PRL, PRPSAP2, PRR11, PRR21, PRTG, PSAT1, PSG5, PSMA7, PTAFR, PTGER4, PTGFRN, PTK6, PTP4A3, PTPN6, PTPRB, PTPRD, PTPRK, PTRH1, PUSL1, PWWP3B, PXN, PYCR2, PYGL, QNG1, QRICH2, QRSL1, QTGAL, RAB11A, RAB11FIP2, RAB13, RAB39A, RAB44, RABGAP1L, RAC2, RAD1, RASGEF1B, RASL10B, RBM22, RBM24, RBPMS, RCAN2, RELN, REXO2, RGMB, RGS13, RGS17, RGS4, RGS7BP, RHBDF1, RIMS1, RIMS3, RIOK1, RMND5A, RNF13, RNF144B, ROBO4, RPL7A, RPP25L, RPS6KB2, RPTN, RPUSD2, RRM2, RRM2B, RRP9, RSPO3, RTL4, RTL8A, RXFP3, SACK1D, SAMD1, SAMHD1, SBNO2, SCG5, SCUBE3, SDC2, SELENON, SEMA3F, SERINC5, SERPINA1, SERPIND1, SERPINE2, SERTAD1, SERTAD2, SETBP1, SEZ6, SFXN5, SGIP1, SGMS2, SGSH, SH3BGR, SH3BGRL3, SH3RF2, SHD, SHISAL1, SHTN1, SIGLEC15, SIGLEC16, SIPA1L3, SLC12A8, SLC13A3, SLC14A1, SLC15A4, SLC16A2, SLC16A4, SLC16A6, SLC17A6, SLC20A1, SLC22A15, SLC24A5, SLC2A11, SLC35G4, SLC38A3, SLC38A9, SLC39A13, SLC3A2, SLC47A2, SLC4A8, SLC52A3, SLC60A1, SLC6A9, SLC7A11, SLC7A14, SLIT2, SLIT3, SMAD3, SMAGP, SMG8, SMIM3, SMIM8, SMO, SMR3B, SMS, SMUG1, SMURF2, SNAP25, SNCA, SNRPA, SNRPC, SNRPN, SNU13, SNX1, SOCS7, SORBS2, SOX1, SOX15, SOX4, SPAG5, SPANXN3, SPATA13, SPATA18, SPATA20, SPATA21, SPATA45, SPATS2L, SPC24, SPCS3, SPDYE4, SPEG, SPEM1, SPIDR, SPINK14, SPOCD1, SPPL2B, SPRR2A, SRFBP1, SRM, SSC5D, SSH1, SSU72, ST3GAL1, ST3GAL6, ST6GALNAC4, ST6GALNAC5, STAG2, STARD5, STING1, STK32B, STRC, STRIP2, STXBP5L, SUGCT, SULF1, SULF2, SULT1C3, SUMO3, SYN2, SYNE4, SYNGR1, SYNJ2, TACR3, TAF11, TAMM41, TARS1, TASP1, TBC1D30, TBC1D5, TBCCD1, TBCEL, TBL1X, TBX18, TBX4, TCEA1, TCEAL7, TCFL5, TCIRG1, TCTN2, TEK, TELO2, TENM2, TENT5A, TEX28, TEX35, TGFB3, TGM2, TGM5, TH, THAP3, THAP9, THOP1, THPO, THRB, THSD4, TIAM1, TICRR, TIGD2, TIMP4, TINAGL1, TJP2, TLE4, TM4SF1, TM4SF20, TM4SF5, TMED6, TMEM143, TMEM151B, TMEM158, TMEM164, TMEM200A, TMEM204, TMEM215, TMEM255A, TMEM45B, TMEM54, TMEM62, TMEM87B, TMEM8B, TMT1B, TNS1, TOGARAM1, TPD52L1, TRAF1, TRAF2, TRAF4, TRAM1, TRIM16, TRIM4, TRIM55, TRIML1, TRIO, TRIOBP, TRIP13, TRMO, TRPT1, TRUB1, TSEN2, TSHR, TSPAN10, TSPAN18, TSSC4, TSSK6, TTYH3, TUB, TUBB4B, TUBB6, TUBE1, TULP4, TYW1B, UAP1, UBB, UBE3D, UBXN7, UCK1, UFSP2, UHRF1, UNC5C, UPK3A, USP8, UTP15, VCAM1, VEGFC, VEPH1, VGF, VGLL4, VIM, VPS11, VSIG1, VSIG4, VSTM4, VWA2, VWA8, WARS1, WBP4, WDR89, WFDC1, WFIKKN1, XG, XPOT, XYLT2, YIPF1, YIPF6, YTHDC2, YY2, ZAR1, ZBTB10, ZBTB39, ZCWPW1, ZDHHC15, ZDHHC24, ZFP1, ZFP28, ZFP64, ZFYVE26, ZIC1, ZIC4, ZMYND19, ZNF169, ZNF2, ZNF233, ZNF234, ZNF235, ZNF24, ZNF280D, ZNF30, ZNF334, ZNF347, ZNF383, ZNF385D, ZNF397, ZNF41, ZNF460, ZNF462, ZNF493, ZNF503, ZNF557, ZNF585B, ZNF589, ZNF596, ZNF608, ZNF630, ZNF681, ZNF699, ZNF724, ZNF727, ZNF736, ZNF768, ZNF8, ZNF80, ZNF829, ZNF878, ZNF91, ZNF92, ZNHIT6, ZSCAN29, ZSCAN32
